Paper: PMC12649005 (part 2 of 2)
Gene lists read by software from the paper's tables and supplementary files (Rummagene). Names were converted to human gene symbols, whatever the organism studied; row order is not kept.

Column: mmc5.xlsx-All_Unique_Positive_Hits-Gene_Name_CHO
Genes (624): ABCA3, ABHD17B, ABLIM1, ACP1, ACTB, ACTL10, ADAMTS10, ADAMTS15, ADAMTS7, ADAP1, ADO, AFF1, AFF2, AHDC1, AHI1, AHSG, AKAP10, AKAP3, AKR1E2, ALPI, AMPD2, AMZ1, ANAPC15, ANGPT2, ANGPTL5, ANK1, ANKRD10, ANXA6, APPBP2, AREL1, ARHGAP35, ARID1B, ARL14EP, ARL4D, ARL8B, ARMC3, ARMCX4, ASB15, ASPNAT, ASPRV1, ATP1A2, ATP2C2, ATPAF1, ATXN7L3, B3GALT5, BACH1, BCL2L12, BECN1, BICRA, BICRAL, BIRC5, BLK, BLOC1S6, BRCC3, BRD9, C21orf91, CACNA1A, CACNA1S, CALM1, CAMK2B, CAPN1, CARD6, CASP9, CASQ1, CASR, CBFA2T2, CC2D1A, CCAR2, CCDC106, CCDC14, CCDC32, CCDC34, CCDC92, CCDC97, CCN1, CCNG2, CCT4, CD37, CD4, CD47, CD96, CDC42EP4, CDH1, CDH20, CDK4, CDS1, CEACAM1, CEACAM21, CEACAM3, CELSR1, CEMIP, CES1, CFAP100, CGN, CHCHD7, CHD7, CHIC2, CHMP1B, CHMP5, CHRD, CHRM3, CIB4, CIDEA, CKAP2L, CKS1B, CLCA2, CLEC4F, CLOCK, CMYA5, CNIH2, CNNM3, CNTN1, COA8, COL4A1, COL4A2, COX5B, COX7A1, CP, CRLF2, CRTC2, CRTC3, CSNK1E, CTNNA1, CTNND1, CXCL9, CXCR3, CYP11B2, CYP2C18, CYP46A1, CYP4B1, DCP1B, DDIT4, DDIT4L, DENND2B, DENND4C, DEPTOR, DGAT2, DGKD, DIP2B, DISP1, DNAH2, DNAH9, DNAJB14, DNAJC24, DPP4, DPP9, DRC3, DRP2, DUSP16, DYNLT2B, DYRK3, EBF3, ECE2, ECM2, EFCAB7, EFNB2, EIF1, EIF3E, ELMO2, ELOB, ELOVL5, EMILIN1, EMSY, ENTPD7, ENTREP1, EPB42, EPHB3, EPPK1, ERVW-1, EXTL2, F10, FAABTP, FAH, FAM170A, FAM222B, FARP2, FBXO24, FBXO28, FBXO30, FCER1G, FCGBP, FERMT2, FGF13, FGFRL1, FGL2, FHL1, FOLH1, FOXO3, FRG1, FTH1, FTSJ1, FUOM, FXYD7, GADD45A, GAL3ST4, GAS6, GATA1, GBP1, GBP6, GCH1, GGT7, GLB1L2, GMDS, GNA11, GPATCH8, GPC3, GPC4, GPCPD1, GPD1, GPR150, GRAP, GRHL3, GRIA2, GRIK3, GRK6, GTF2H1, H2AJ, HLX, HMCN1, HMGB1, HNF1A, HOXB3, HOXC6, HPS4, HR, HSPA8, HSPD1, HYDIN, IDNK, IFNGR2, IGFBP2, IL17RC, IL6R, INTS10, INTS14, IQGAP3, IQSEC1, ISG15, ITPA, ITPKA, IYD, JADE3, JAGN1, JAKMIP2, JOSD1, JPH4, KANK3, KBTBD11, KCNAB1, KCNB1, KCNE2, KCNJ13, KCTD17, KCTD7, KCTD9, KDM5C, KDR, KIAA0513, KIDINS220, KIF15, KIF21B, KLHL22, KLHL23, KMT5C, KNDC1, LAG3, LAMB2, LAMP1, LATS2, LEP, LGI4, LHX6, LIFR, LILRB3, LIPC, LMAN2L, LPGAT1, LPO, LRP1, LRP2BP, LRRC19, LRRC49, LRRCC1, LRRK2, LRRTM1, LTK, LYRM1, LZTR1, MACF1, MACROH2A2, MAGED2, MAML3, MANEAL, MAP3K7CL, MAP6, MBD1, MCMDC2, ME2, MED11, MEF2D, MELK, MEST, METAP1, MGAT5B, MIA3, MID1IP1, MINAR1, MINK1, MKRN1, MLLT1, MLLT6, MMEL1, MMP2, MMP24, MORC4, MORF4L2, MOSPD2, MPHOSPH9, MPST, MRPS18C, MSANTD4, MSRB2, MTFR2, MTMR2, MTTP, MUC19, MXD3, MYO7B, NADK2, NALCN, NCKAP1, NCOA7, NDRG4, NDUFB11, NECTIN2, NEDD1, NEDD4, NF2, NFKBIA, NFS1, NHLRC3, NIBAN2, NID2, NIP7, NLRP12, NMNAT1, NPM2, NRK, NRN1, NSRP1, NSUN6, NTSR2, NWD2, NXF2, NYX, OLFM4, OR10J1, OR1A1, OR51I2, OR7G1, OR8G5, OSBPL2, OSTC, PAG1, PAK2, PANK4, PARP14, PCDH1, PCDHB14, PCDHGC5, PCGF1, PCYOX1L, PCYT1A, PDE1C, PDP2, PDPR, PDZD11, PEBP1, PEPD, PES1, PEX19, PEX5L, PHF7, PHKA1, PIEZO1, PIP4P2, PIPOX, PKM, PKP4, PLAUR, PLXNA1, PML, PNPLA4, POGLUT2, POM121, POMC, POSTN, POU6F1, PPIC, PPP1R3G, PPP2R5A, PPP2R5C, PRAG1, PRAMEF12, PRRC2A, PRRT3, PRSS2, PRUNE2, PRX, PSAP, PSMD2, PTAR1, PTBP1, PTPRK, PTRHD1, PYHIN1, RAB11FIP1, RAB23, RAB3A, RAB5C, RABGAP1, RABGAP1L, RAP1A, RASSF9, RBM12, RBM44, RBM46, RCN3, RENBP, REXO1, RFLNA, RHOJ, RHOXF2B, RILPL1, RIMS1, RNF2, RPL17, RPL23, RPL23A, RPL27A, RPL28, RPL31, RPL35, RPL5, RPL7, RPL7A, RPS11, RPS18, RPS19, RPS2, RPSA, RSL24D1, RTL3, RXRA, RXRB, S100A3, S100A4, SACK1A, SAMD7, SATL1, SCN1A, SCN7A, SDC1, SEC24B, SEC31B, SERPINI2, SET, SETBP1, SGCG, SH3BGRL, SH3D19, SHOX2, SIMC1, SIPA1L2, SIRAL1, SLC12A2, SLC14A2, SLC19A2, SLC24A1, SLC25A24, SLC25A25, SLC27A5, SLC35B4, SLC35H1, SLC36A2, SLC36A4, SLC37A3, SLC45A2, SLC7A13, SLC7A14, SMAD1, SMAD9, SMARCD1, SMURF1, SMYD2, SNAPIN, SNX2, SNX25, SNX5, SP110, SPA17, SPARC, SPATA2, SPATA31A6, SPATA33, SPDEF, SPIN2A, SPR, SPRED2, SRD5A2, SSH1, STAM, STK17B, STK24, STK25, STMN1, STMN2, STUB1, SV2A, SWI5, SYNE3, SYT11, SYTL1, SYTL4, TADA3, TARS1, TBC1D17, TBX18, TCN2, TCOF1, TCP11L1, TECPR2, TENM4, TET3, TFAP2A, TFEC, TGFB2, THBS2, THNSL2, TIMM10B, TLE3, TLR2, TLR3, TLR7, TMC5, TMCC3, TMEM108, TMEM120B, TMEM192, TMEM45A, TMEM68, TMEM79, TNFSF8, TNNC2, TNNT1, TNS2, TOM1L2, TOMT, TPD52L1, TPH1, TPRG1L, TPT1, TRAF7, TRAPPC2, TRHR, TRIM2, TRIM40, TRIM45, TRIM75, TRIP6, TRMT2B, TSEN15, TSKS, TSLIG3B, TSPAN32, TSPAN6, TTBK2, UBALD1, UBE2O, UBE2Q1, UBE2Q2, UBE2Z, UBL4A, UBL7, UBQLN2, UNC5B, UNC80, VAMP5, VASH2, VEGFC, VGF, VPS33B, WASF3, WDFY1, WDR49, WDR62, WDR87, WDR89, WSB1, WTIP, XK, XPNPEP1, XPO7, YWHAB, ZBTB44, ZDHHC19, ZDHHC20, ZEB2, ZFP28, ZFYVE9, ZHX2, ZMAT4, ZNF157, ZNF175, ZNF280C, ZNF395, ZNF420, ZNF462, ZNF582, ZNF668, ZNF764, ZNF850, ZNF865, ZNF888

Column: mmc5.xlsx-All_Unique_Positive_Hits-Gene_Name_Human
Genes (738): ABCG2, ABHD17B, ACP1, ACTB, ACTL10, ADAMTS15, ADAMTS18, ADAMTS6, ADAP1, ADGRV1, ADO, AFF2, AHI1, AHSG, AKAP10, AKAP3, AKAP9, AKR1E2, ALDH1A1, ALDH8A1, ALPI, AMPD2, AMZ1, ANAPC15, ANGPT2, ANGPTL5, ANK1, ANKH, ANKRD10, ANXA6, APPBP2, ARB2A, AREL1, ARHGAP5, ARHGEF3, ARID1B, ARL14EP, ARL4C, ARL5B, ARL8B, ARMC3, ARMCX4, ARRDC3, ARSG, ASB15, ASPRV1, ATP1A2, ATP2C2, ATPAF1, ATXN7L3, B3GALT1, BABAM2, BACH2, BBLN, BCAS3, BCL2L12, BECN1, BICRA, BICRAL, BIRC5, BKGD, BLK, BLOC1S6, BRCC3, BRD9, C10orf90, C18orf32, C19orf67, C21orf91, C3orf38, C5orf52, C6orf47, CACNA1C, CACNA1E, CADPS, CALM3, CAMK2A, CAPN1, CARD6, CASP9, CASQ1, CASR, CBFA2T2, CC2D1A, CCAR2, CCDC106, CCDC14, CCDC150, CCDC32, CCDC34, CCDC92, CCDC97, CCN1, CCN5, CCNG2, CCT4, CD24, CD37, CD4, CD47, CD96, CD99, CDC42EP4, CDH1, CDH22, CDK4, CDS1, CEACAM1, CEACAM4, CELSR1, CEMIP, CEP83, CES1, CES5A, CFAP100, CFAP276, CFAP61, CGN, CHCHD7, CHD7, CHIC1, CHIC2, CHMP1B, CHMP5, CHRD, CHRM4, CIB4, CIDEA, CKAP2L, CKS2, CLCA2, CLEC2D, CLEC4F, CLOCK, CMYA5, CNIH3, CNNM3, CNTN6, COA8, COL14A1, COL4A2, COL4A5, COMMD6, COX7A1, CP, CPEB4, CRLF2, CRTC3, CSNK1E, CSTPP1, CTNNA3, CTNND1, CTSL, CXCL9, CXCR3, CYP11B1, CYP2C18, CYP2C8, CYP2F1, CYP46A1, CYP4A11, CYP4B1, CYP51A1, CZIB, DCLK2, DCP1B, DDIT4, DDIT4L, DENND2B, DENND4C, DGAT2, DGKK, DIP2B, DISP1, DMD, DMTN, DNAH6, DNAH9, DNAJC18, DNAJC24, DPP4, DPP9, DPY19L2, DPYD, DRC3, DSG1, DUSP16, DYNLT2B, DYRK3, EBF1, ECE2, ECM2, EFCAB7, EFNB2, EIF1, EIF3E, ELK4, ELMO1, ELOB, ELOVL5, EMC2, EMILIN1, EMSY, ENTPD7, ENTREP1, EPB42, EPHB3, EPPK1, ESX1, ETV1, EXT1, EXTL2, F10, FAABTP, FAH, FAM170A, FAM222B, FARP2, FBXO24, FBXO28, FBXO30, FCER1G, FCGBP, FERMT2, FERRY3, FGF12, FGFRL1, FGL2, FHL1, FJX1, FMN1, FOLH1, FOXO3, FRG1, FSAF1, FTHL17, FTSJ1, FUOM, FXYD7, GABBR2, GADD45A, GAL3ST4, GALP, GAPDH, GAS6, GATA1, GBP2, GBP6, GCH1, GGCX, GGT7, GLB1L2, GMDS, GNAQ, GPATCH8, GPC3, GPC6, GPCPD1, GPD1L, GPR150, GPR39, GRAP, GRHL2, GRIA2, GRIK1, GRK6, GTF2H1, HAGHL, HECW2, HHLA1, HLX, HMGB1, HNF1A, HORMAD2, HOXB3, HOXC6, HPS4, HPS6, HPSE2, HR, HSPA8, HSPD1, HYDIN, IDNK, IFI16, IFNGR2, IGFBP2, IL17RC, IL6R, INTS10, INTS14, IQGAP1, IQSEC1, IRGM, ITPA, ITPKA, ITSN1, IYD, JADE3, JAGN1, JAKMIP2, JOSD1, JPH2, KANK3, KBTBD11, KCNAB1, KCNB1, KCNE2, KCNJ13, KCNMA1, KCTD17, KCTD9, KDM5A, KDR, KHDRBS3, KIAA0319, KIAA0513, KIDINS220, KIF15, KIF21B, KIRREL3, KLHL22, KLHL23, KMT5C, KNDC1, LAG3, LAMP1, LAT2, LATS2, LEP, LGI4, LHX6, LHX8, LIFR, LIN52, LIPC, LMAN2L, LMO4, LPGAT1, LPO, LPP, LRP2, LRP2BP, LRRC19, LRRC49, LRRCC1, LRRK2, LRRTM1, LRTOMT, LTK, LYRM1, LZTR1, MACF1, MACROD2, MACROH2A2, MAGED2, MAML2, MANEAL, MAP3K7CL, MAP4K4, MAP6D1, MAPK11, MAPKBP1, MARK2, MAT2B, MBD1, MCMDC2, ME2, MED11, MEF2A, MELK, MEST, METAP1, MFSD6, MGAT5, MGAT5B, MIA2, MIA3, MID1IP1, MINAR2, MKRN1, MLLT10, MLLT3, MMP16, MMP2, MOB1A, MORC4, MOSPD2, MPHOSPH9, MPST, MRPS18C, MSANTD4, MSRB2, MTFR2, MTMR1, MTTP, MXD3, MYO7B, NADK2, NALCN, NAT8, NBEAL1, NCAM2, NCKAP1, NCOA7, NDRG1, NDUFB11, NECTIN2, NEDD1, NEDD4, NELL2, NF2, NFIB, NFKBIA, NHLRC3, NIBAN2, NID2, NIP7, NLRP12, NMNAT1, NPM2, NRK, NRN1, NSRP1, NSUN6, NTN4, NUDT5, NWD2, NXF2B, NYX, OAS2, OR1A1, OR7G1, OR8G5, OR9G1, OSBPL2, OSBPL8, OSTC, OXLD1, PAG1, PAK3, PANK4, PARD3B, PARP14, PATL2, PCDH7, PCDHB4, PCDHGC5, PCGF1, PCK2, PCSK1, PCYOX1L, PCYT1B, PDE1C, PDP2, PDPR, PDZD11, PEBP1, PEPD, PES1, PEX19, PEX5L, PHEX, PHF21A, PHF7, PHKB, PIEZO2, PIP4P2, PIPOX, PIRT, PKM, PKP4, PLAUR, PLXNA2, PLXNA4, PML, PNPLA4, POGLUT2, POM121C, POMC, PORCN, POSTN, POU6F1, PPIC, PPP1R3G, PPP2R5C, PPP2R5E, PQBP1, PRAG1, PRL, PRRC2A, PRRT3, PRSS2, PRUNE2, PSAP, PSMD2, PTAR1, PTBP1, PTK7, PTPRA, PTPRM, PTRHD1, RAB11FIP5, RAB23, RAB3B, RAB5C, RABGAP1L, RABGEF1, RAET1E, RALGAPA1, RANBP17, RAP1A, RASSF9, RBIS, RBM12B, RBM26, RBM44, RBM46, RCBTB2, RCN3, RDH16, RETNLB, REXO1, RFLNA, RHOJ, RIDA, RILPL1, RIMS2, RNF2, RPL17, RPL23A, RPL27A, RPL28, RPL31, RPL35, RPL4, RPL5, RPL7, RPL7A, RPS11, RPS18, RPS19, RPS2, RPSA, RRBP1, RSL24D1, RTL4, RWDD3, RXRA, RXRB, S100A3, S100A5, SACK1A, SAMD7, SATB1, SATB2, SATL1, SCN1A, SCN7A, SDC1, SEC24B, SEC31B, SELENOP, SERPINI2, SERTAD1, SET, SETBP1, SFI1, SGCZ, SGPP2, SH3BGRL, SH3D19, SH3GLB1, SHOX2, SIPA1L2, SIRAL1, SLC12A2, SLC14A2, SLC19A2, SLC24A1, SLC25A24, SLC25A25, SLC27A5, SLC35B4, SLC35H1, SLC36A2, SLC36A4, SLC37A3, SLC39A11, SLC44A3, SLC45A2, SLC60A2, SLC7A13, SLC7A14, SLK, SMAD1, SMAD9, SMARCD1, SNAPIN, SNTG1, SNX13, SNX2, SNX29, SNX5, SOAT1, SP110, SPA17, SPACA9, SPARC, SPATA2, SPATA31E1, SPATA33, SPDEF, SPECC1, SPIDR, SPRED2, SRD5A1, SSH3, STAM, STK17B, STK24, STK25, STMN1, STMN2, STUB1, SULT2A1, SV2B, SWI5, SYCP3, SYNE3, SYT11, SYTL1, SYTL5, TADA3, TARS1, TBC1D17, TBX15, TCN2, TCOF1, TCP11L1, TECPR2, TENM4, TET3, TEX11, TF, TFAP2A, TFEC, TGFB2, THBS2, THNSL1, TIMM10B, TIRAP, TLE1, TLR3, TLR7, TMC5, TMCC3, TMEM108, TMEM120B, TMEM45A, TMEM68, TMEM79, TMTC4, TNFSF18, TNFSF8, TNNC2, TNNT1, TNS2, TOM1L2, TPD52L1, TPH1, TPK1, TPRG1L, TPT1, TRAF7, TRAPPC2, TRIM2, TRIM40, TRIM45, TRIM61, TRMT2B, TSC22D3, TSEN15, TSKS, TSLIG3B, TSPAN32, TSPAN6, TTBK2, TUT4, UBA52, UBALD1, UBE2O, UBE2Q1, UBE2Q2, UBE2Z, UBL7, UBQLN2, UIMC1, ULBP3, UNC5D, UNC80, VAMP5, VASH2, VEGFC, VGF, VPS33B, WASF3, WDFY1, WDR49, WDR87, WSB1, WTIP, XK, XPNPEP1, XPNPEP2, XPR1, YWHAB, ZBTB44, ZDHHC19, ZDHHC20, ZEB1, ZFHX4, ZFP28, ZFYVE9, ZHX2, ZMAT4, ZNF157, ZNF175, ZNF280C, ZNF30, ZNF322, ZNF395, ZNF462, ZNF582, ZNF668, ZNF764, ZNF865, ZNG1A

Column: mmc5.xlsx-All_Unique_Positive_Hits-Product
Genes (408): ABCA3, ABHD17B, ABLIM1, ACTB, ACTL10, ADAMTS10, ADAMTS15, ADAMTS7, ADAP1, ADO, AFF1, AHDC1, AHI1, AKAP10, AKAP3, AKR1E2, AMZ1, ANAPC15, ANGPTL5, ANKRD10, AREL1, ARHGAP35, ARID1B, ARL14EP, ARMC3, ARMCX4, ASB15, ASPNAT, ASPRV1, ATP2C2, BACH1, BCL2L12, BICRA, BIRC5, BRD9, CALM1, CBFA2T2, CC2D1A, CCDC106, CCDC14, CCDC32, CCDC34, CCDC92, CCDC97, CCN1, CCNG2, CDC42EP4, CDH20, CDK4, CEACAM1, CEACAM21, CEACAM3, CELSR1, CES1, CFAP100, CGN, CHCHD7, CHD7, CHIC2, CHMP1B, CHMP5, CIB4, CIDEA, CKAP2L, CLCA2, CLEC4F, CLOCK, CMYA5, CNIH2, CNTN1, COA8, COL4A1, COL4A2, COX7A1, CRLF2, CRTC2, CRTC3, CSNK1E, CTNND1, CYP2C18, CYP46A1, CYP4B1, DCP1B, DDIT4, DDIT4L, DENND2B, DENND4C, DEPTOR, DIP2B, DNAH2, DNAH9, DNAJB14, DNAJC24, DPP4, DPP9, DRC3, DUSP16, DYNLT2B, EBF3, ECE2, ECM2, EFCAB7, EFNB2, EIF1, ELMO2, ELOB, EMILIN1, EMSY, ENTPD7, ENTREP1, EPB42, EPPK1, EXTL1, EXTL2, F10, FAM170A, FAM222B, FARP2, FBXO24, FBXO28, FCGBP, FERMT2, FGFRL1, FGL2, FHL1, FOXO3, FRG1, FUOM, GADD45A, GAL3ST4, GAS6, GBP1, GGT7, GNA11, GPATCH8, GPC4, GPR150, GRAP, GRHL3, HLX, HMCN1, HNF1A, HOXB3, HOXC6, HR, HSPA8, HSPD1, HYDIN, IFNGR2, IL17RC, IL6R, IQGAP3, IQSEC1, ISG15, JAGN1, JAKMIP2, KANK3, KBTBD11, KCNAB1, KCNE2, KCNJ13, KCTD17, KCTD9, KIAA0513, KIDINS220, KIF21B, KLHL23, KNDC1, LAG3, LAMB2, LAMP1, LATS2, LGI4, LHX6, LIFR, LILRB3, LMAN2L, LPGAT1, LRP1, LRP2BP, LRRC19, LRRC49, LRRCC1, LRRTM1, LYRM1, LZTR1, MACF1, MAGED2, MAML3, MAP3K7CL, MAP6, MBD1, MCMDC2, MEF2D, MEST, MIA3, MID1IP1, MINAR1, MINK1, MLLT1, MLLT6, MMEL1, MMP24, MOSPD2, MPHOSPH9, MRPS18C, MTFR2, MUC19, MXD3, MYO7B, NADK2, NCKAP1, NDRG4, NEDD1, NEDD4, NF2, NFKBIA, NFS1, NIBAN2, NID2, NIP7, NLRP12, NPM2, NRN1, NSRP1, NSUN6, NTSR2, NWD2, NXF2, NYX, OLFM4, OR10J1, OR1A1, OR51I2, OR8G5, PAG1, PCDH1, PCDHB14, PCDHGC5, PCGF1, PCYOX1L, PCYT1A, PDP2, PDPR, PDZD11, PEBP1, PEPD, PEX5L, PHF7, PKP4, PLXNA1, PML, PNPLA4, POGLUT2, POM121, POSTN, PPP1R3G, PPP2R5C, PRAG1, PRRC2A, PRRT3, PRSS2, PRUNE2, PRX, PSAP, PTAR1, PTBP1, PTPRK, PYHIN1, RAB11FIP1, RAB23, RAB5C, RABGAP1, RAP1A, RASSF9, RBM12, RBM44, RCN3, REXO1, RFLNA, RHOJ, RHOXF2B, RILPL1, RIMS1, RPL23A, RPL27A, RPL35, RPL5, RPL7, RPS2, RTL3, RXRA, RXRB, S100A3, SACK1A, SAMD7, SATL1, SEC24B, SEC31B, SERPINI2, SET, SETBP1, SH3BGRL, SHOX2, SIMC1, SIPA1L2, SLC12A2, SLC14A2, SLC25A24, SLC25A25, SLC27A5, SLC35B4, SLC35H1, SLC36A2, SLC36A4, SLC37A3, SLC45A2, SLC7A13, SLC7A14, SMARCD1, SNX25, SP110, SPATA2, SPATA31A6, SPATA33, SPDEF, SPIN2A, SPR, SPRED2, SRD5A2, SSH1, STK17B, STK25, STUB1, SV2A, SYT11, SYTL1, SYTL4, TBC1D17, TBX18, TCN2, TCOF1, TCP11L1, TECPR2, TENM4, THBS2, TLE3, TMCC3, TMEM108, TMEM120B, TMEM68, TMEM79, TNFSF8, TNNT1, TNS2, TOM1L2, TPD52L1, TPRG1L, TPT1, TRAF7, TRAPPC2, TRIM2, TRIM40, TRIM45, TRIM75, TRIP6, TRMT2B, TSEN15, TSKS, TSLIG3B, TSPAN32, UBALD1, UBE2Q1, UBE2Q2, UBE2Z, UBL7, UBQLN2, VAMP5, VASH2, VEGFC, VGF, VPS33B, WDFY1, WDR49, WDR62, WDR87, WDR89, WSB1, WTIP, XPNPEP1, XPO7, YWHAB, ZBTB44, ZEB2, ZFP28, ZFYVE9, ZHX2, ZMAT4, ZNF157, ZNF175, ZNF395, ZNF420, ZNF582, ZNF668, ZNF764, ZNF850, ZNF865, ZNF888

Column: mmc6.xlsx-Suppl_Figure_4_Data-Unnamed_0
Genes (6): EEF1A1, FN1, FUT8, LPL, PGK1, PRDX1
